Paper: PMC12030072
Source: Rummagene, which extracts columns of genes from supplementary tables. Genes are given as human symbols even where the study used another organism, and not in the table's order.

Column: pathogens-14-00301.nxml-Table_1-Target
Genes (6): ZHX2 KAT5 SIRT3 SIRT1 KDM1A PRMT5
